Paper: PMC9326603
Gene lists read by software from the paper's tables and supplementary files (Rummagene). Names were converted to human gene symbols, whatever the organism studied; row order is not kept.

Column: ncrna-08-00052.nxml--Upregulated_DECGs
Caption: that this miRNA may also interfere with a 40 further DECGs from our array (**Table 1**)  x-fold changes (xFC) of DECGs with predicted miR339-5p binding siteNameEPB41CBFA2T2RAB15PDK2CUX1MXD4ITPK1SMC1ACDKN1ATGFBR3BTBD2MAN2A2OAS3
Genes (27): ATXN1, CCDC50, CDK6, CEMIP2, COPZ1, DCP2, DDAH1, DUSP5, EDN1, ENC1, ENTPD7, FLNA, GSKIP, HMGCR, IGFBP3, LBH, LBR, NAV3, NT5DC3, PDE4D, RGS4, RUFY2, SERPINE1, SKP2, SRGN, TACC1, VGLL3

Column: ncrna-08-00052.nxml--Unnamed_2
Genes (13): BTBD2, CBFA2T2, CDKN1A, CUX1, EPB41, ITPK1, MAN2A2, MXD4, OAS3, PDK2, RAB15, SMC1A, TGFBR3
